Gene lists read by software from the paper's tables and supplementary files (Rummagene). Names were converted to human gene symbols, whatever the organism studied; row order is not kept.

Genes (10): CLDN14, CLDN2, CLDN20, CLDN23, CLDN4, CLDN5, GNAI2, MAGI2, PTPN2, TJP1
Column: ijms-26-00273.nxml-Table_1-FunctionalClasses_of_Genes

Genes (10): TLR1, TLR10, TLR2, TLR3, TLR4, TLR5, TLR6, TLR7, TLR8, TLR9
Column: ijms-26-00273.nxml-Table_3-Gene

Paper: PMC11719691
